Paper: PMC9526237
Source: Rummagene, which extracts columns of genes from supplementary tables. Genes are given as human symbols even where the study used another organism, and not in the table's order.

Column: mmc2.xlsx-up_C_vs_N-Unnamed_35
Caption: Multimedia component 2
Genes (233): ABCC4, ACACA, ADAM32, ADAMTS17, ADD3, AHCTF1, AHNAK, AKAP14, AKR1E2, ALG8, ANKRD12, ANKRD36, ANO2, ANO4, ANXA2, AP2A2, APBB2, ARHGEF12, ARID4B, ARIH1, ARSL, ASXL1, ASXL3, ATF6, ATF6B, ATF7IP2, ATN1, ATP7A, ATXN10, BACH2, BARD1, BCKDHB, BRAP, BRCA1, BRWD3, C1GALT1, CCDC7, CCDC77, CDK11B, CEP43, CFAP43, CFAP47, CFAP54, CHD9, CLNS1A, CORO1C, CSNK1G3, CSPP1, CUL5, CYP39A1, CYTH1, DAB1, DCAF5, DDX17, DDX3X, DDX60L, DEK, DHRSX, DMD, DMXL1, DNAJB12, DPP10, DPY19L2, DRC5, DYNC1LI2, DYNC2LI1, EAF2, ECT2, EDC3, EFNA5, EIF4G3, EP300, EPB41L2, ESR1, EYA2, FAM13B, FANCI, FAT3, FBXL17, FBXL5, FGF9, FLVCR1, FRYL, GFPT1, GOLGB1, GPBP1, GPBP1L1, GPD2, GRHL2, GTF2H1, GULP1, GYG2, HERC4, HIF1A, HSDL2, ICE2, IDE, IFI44, IFT81, IGF2R, IGFBP3, KANSL1L, KCTD14, KDM4C, KIAA1614, KMT2C, LPAR3, LRCH2, LRRFIP2, LYPD6B, LYPLAL1, MAGED1, MAN1A2, MECOM, METTL25, MRPS35, MTDH, MYO1E, NAB1, NALF1, NBAS, NCOR2, NEGR1, NEMF, NF1, NKAIN3, NMNAT1, NMRK1, NNT, NOX4, NPAS3, NPAT, NPEPPS, NPHP4, NPRL3, NPTN, NUDC, OBSCN, OMA1, OTULIN, PALLD, PARP9, PDE3A, PDE8A, PDLIM5, PEA15, PHC3, PICALM, PIP5K1C, PKHD1L1, PLOD2, PLXNC1, POC1B, PPFIA1, PPP2R3C, PPP6R3, PRDM5, PSEN1, PSPC1, PTGR2, RAPGEF2, RAPGEF5, RASGRP1, RBL2, RBM23, RBM27, RBM47, RBMS1, RCAN3, RFX3, RNASEH2B, RNF10, RNF13, RPS6KA6, RPS6KC1, RRAS2, RSF1, SATB1, SCAP, SEC16A, SEC63, SELENOI, SEMA3C, SERINC5, SIMC1, SLC30A9, SLC38A9, SLC71A2, SLF2, SMYD3, SNX9, SPATA6, SPATA7, SPIDR, SRGAP2B, STAM, STAMBPL1, STK3, SUZ12, TACC1, TAF2, TASOR, TBC1D31, TBC1D32, TBCEL, TDRD3, TFDP2, TMEM242, TMEM245, TP53INP1, TRPM7, TTC3, TXNDC12, U2AF2, UBE2G1, UBR1, UBXN4, USP34, USP4, VPS13C, WDFY3, WDR26, WDR7, WIPF2, ZBBX, ZCCHC4, ZCCHC7, ZKSCAN1, ZNF347, ZNF483, ZNF644, ZNF766, ZNF780B

Column: mmc2.xlsx-down_C_vs_N-Unnamed_36
Caption: Multimedia component 2
Genes (163): ACSS3, ADAM10, ADAMTS9, ADGRG2, ADGRL3, ALDH7A1, ALG8, AMOT, ANKRD13C, ANKS6, AP3S2, ARHGAP19, ARHGAP32, ARMC9, ATAD2B, ATIC, ATRX, ATXN10, ATXN3, BARD1, BCLAF3, BPTF, BTBD7, CACNA1D, CANX, CCAR1, CD46, CDK11B, CNOT1, CRAMP1, DAP3, DENND4A, DHX35, DIO2, DNA2, DNAAF4, DNAH14, ELP2, EPS15, ERCC6L2, ERI3, ESYT1, FAM53B, FBXL17, FBXW4, FIRRM, GARNL3, GLRX3, GOLGA4, GOLPH3, GSAP, GTF2I, HERC1, HFM1, HLA-G, HOOK3, HP1BP3, HYCC1, ICA1, ILKAP, IPO11, ITGB8, KANSL1, KAT6B, KCNIP4, KDM5B, KHDRBS1, KIAA0586, KIAA1958, KIF20B, KLHL8, KMO, MAP3K4, MCF2L2, MDN1, MIA2, MRPL30, NIPBL, NIPSNAP2, NUP205, NVL, PALS1, PCCA, PEX1, PGR, PIK3C3, PLCB1, PLPP1, POLK, POLR3GL, PPA2, PRKD3, PRR14L, PRUNE1, PSEN1, PTBP2, PTGR1, PTK2, PTPRG, RANBP17, RANBP2, RHOT1, RNF19A, RPS6KA5, RPS6KC1, RRAGB, RSBN1L, RUFY2, RUFY3, RYK, SBNO1, SCAF8, SCAMP1, SCYL2, SDK1, SETBP1, SGCD, SH3GLB1, SIRT1, SLC12A2, SLC30A7, SLTM, SLX4IP, SMAD2, SMARCC1, SMO, SOX6, SPIDR, SRSF4, SUPT20H, SYNCRIP, TASOR2, TCF12, TEX9, TIA1, TMEM184B, TMEM209, TMX1, TNFRSF1A, TPST1, TSN, UBQLN1, UBR4, UMPS, USP48, VCAN, VIM, VIRMA, VRK2, WLS, XPO1, XRN1, ZC3H12C, ZC3H13, ZEB1, ZFAND3, ZMYM4, ZNF250, ZNF292, ZNF320, ZNF562, ZNF765, ZNF800

Column: mmc3.xlsx-Sheet1-Unnamed_1
Caption: Multimedia component 3
Genes (1426): AAAS, AARS1, AASDH, ABCB10, ABCC1, ABCD3, ABCE1, ABCF1, ABCF2, ABHD11, ABHD14B, ACAD9, ACADM, ACAT1, ACOT7, ACOT9, ACP1, ACSL3, ACSL4, ACTA1, ACTB, ACTG1, ACTL6A, ACTR1A, ACTR2, ACTR3, ADAR, ADPGK, AFG2B, AFG3L2, AGK, AGO2, AGPAT1, AHSA1, AIFM1, AIMP1, AIMP2, AKAP8L, AKR1A1, ALDH16A1, ALDH18A1, ALDH1B1, ALDH3A2, ALDH4A1, ALG1, ALG13, ALG5, ALG6, ALG8, ALKBH2, ALKBH5, ALYREF, AMACR, AMFR, AMOTL2, ANAPC1, ANAPC10, ANAPC4, ANKHD1, ANXA2, AP1M1, AP2S1, AP3D1, APBB1, APOBEC3B, APOBEC3C, APRT, ARAF, ARCN1, ARF1, ARF4, ARF5, ARF6, ARFIP1, ARHGAP8, ARHGEF2, ARK2C, ARL1, ARL5A, ARL8B, ARMC6, ARPC3, ARPC5L, ASCC3, ASF1B, ASNS, ASNSD1, ASPH, ATAD3A, ATAD3B, ATE1, ATG4D, ATP13A1, ATP1A1, ATP1B1, ATP1B3, ATP2A2, ATP2B1, ATP5F1A, ATP5F1B, ATP5F1C, ATP5F1D, ATP5ME, ATP5MF-PTCD1, ATP5MK, ATP5PB, ATP5PD, ATP5PF, ATP5PO, ATP6V0A1, ATP6V0D1, ATP6V0D2, ATP6V1A, ATP6V1H, ATXN10, ATXN2, ATXN2L, AUP1, AURKB, B2M, B9D1, BAG2, BAG5, BAG6, BANF1, BCAP31, BCAS2, BCAT2, BCLAF1, BCS1L, BRAT1, BSG, BTAF1, BTG3, BUB3, C1QBP, C1orf35, C6orf136, C8orf33, C8orf82, CAD, CALM3, CALU, CAMK2D, CAND1, CANX, CAPRIN1, CAPZA1, CAPZB, CBLN4, CBR1, CBX4, CCDC86, CCT2, CCT3, CCT4, CCT5, CCT6A, CCT8, CDC5L, CDK1, CDK2, CDK4, CDKN2A, CDS2, CELF1, CELF2, CEPT1, CERS2, CFAP20, CFL1, CHCHD3, CHD1L, CHD2, CHLSN, CHP1, CHTF18, CIP2A, CIRBP, CKAP4, CKAP5, CLGN, CLPTM1L, CLPX, CLTC, CNGB3, CNIH4, CNOT1, CNOT3, CNOT8, CNP, COG3, COMMD4, COPA, COPB1, COPB2, COPE, COPG1, COPS3, COPS7A, COPZ2, COQ8A, COX11, COX4I1, COX5A, COX7A2, COXFA4, CPNE1, CPSF1, CPSF2, CPSF4, CPSF6, CPSF7, CPT1A, CPTP, CRYZ, CSE1L, CSNK1A1, CSNK1D, CSNK1E, CSNK2A1, CSNK2B, CSRP2, CTBP1, CTBP2, CTPS1, CTSB, CTTN, CXCR4, CYB5B, CYB5R3, CYC1, DAD1, DAP3, DARS1, DAZAP1, DBN1, DCAF7, DCAKD, DCD, DCTN1, DCUN1D5, DCXR, DDB1, DDOST, DDT, DDX1, DDX17, DDX20, DDX21, DDX39A, DDX39B, DDX3X, DDX46, DDX5, DDX52, DDX54, DDX6, DERL1, DES, DGAT2, DGUOK, DHCR24, DHCR7, DHFR, DHRS1, DHRS3, DHRS7B, DHX15, DHX30, DHX9, DIS3, DKC1, DLD, DNAAF5, DNAH14, DNAI7, DNAJA1, DNAJA2, DNAJA3, DNAJB1, DNAJB2, DNAJB6, DNAJC10, DNAJC11, DNAJC7, DNTTIP2, DPAGT1, DPH1, DPH2, DPM1, DSTN, DTL, DUSP11, DUSP14, DUSP9, DYM, DYNC1H1, DYNC2H1, DYNC2I2, DYNLL1, DYNLT1, EARS2, EBNA1BP2, EBP, ECI1, ECPAS, ECSIT, EDC3, EEF1B2, EEF1D, EEF1E1, EEF1G, EEF2, EFTUD2, EIF2AK2, EIF2B2, EIF2S1, EIF2S2, EIF2S3, EIF3G, EIF3I, EIF3L, EIF4A1, EIF4A3, EIF4B, EIF4G1, EIF4G2, EIF4G3, EIF5A, EIF6, ELAVL1, ELAVL2, ELOVL1, ELOVL5, EMC1, EMC2, EMC3, EMC8, EMD, EMG1, ENDOG, EPAS1, EPHX4, EPRS1, EPS15L1, ERH, ERI3, ERLIN1, ERLIN2, ESRP2, ESYT1, ESYT2, ETFA, ETFB, EXOSC2, EXOSC4, EXOSC6, EXOSC7, FAF2, FAM168A, FAM168B, FANCD2, FANCI, FANCL, FARSA, FASN, FBL, FBLL1, FBXO17, FBXO33, FEN1, FIP1L1, FKBP5, FKBP8, FLNA, FLOT1, FLOT2, FMR1, FN3KRP, FNTA, FPGS, FRG1, FTSJ3, FUBP3, FUNDC1, FUS, FUZ, FXR1, FXR2, FYCO1, G3BP1, G3BP2, GAA, GAK, GALK1, GANAB, GAPDH, GAPVD1, GAR1, GARS1, GART, GATA6, GATD1, GBF1, GCN1, GDI2, GEMIN2, GEMIN4, GEMIN5, GEMIN6, GEMIN7, GET4, GFPT1, GHITM, GLUD2, GMDS, GMPPA, GMPS, GNAO1, GNB1, GNB1L, GNL2, GNL3, GOLGB1, GPAT4, GPHRB, GPR180, GRWD1, GSTM1, GTF2H4, GTF3C3, GTF3C4, GTF3C5, GTPBP4, H1-0, H1-10, H1-3, H2BC13, H2BC21, H3-7, H4C1, HACD3, HADHA, HADHB, HDAC3, HDHD5, HDLBP, HEATR1, HEATR6, HELLS, HELZ, HELZ2, HEMK2, HIKESHI, HLA-C, HLA-DOA, HM13, HNRNPA0, HNRNPA1, HNRNPA2B1, HNRNPA3, HNRNPAB, HNRNPC, HNRNPD, HNRNPDL, HNRNPF, HNRNPH1, HNRNPH2, HNRNPH3, HNRNPK, HNRNPL, HNRNPLL, HNRNPM, HNRNPR, HNRNPU, HNRNPUL1, HNRNPUL2, HPF1, HPRT1, HS2ST1, HSD17B10, HSD17B11, HSD17B12, HSD17B4, HSDL1, HSP90AA1, HSP90AB1, HSP90B1, HSPA1B, HSPA2, HSPA5, HSPA6, HSPA8, HSPA9, HSPB1, HSPD1, HSPH1, HTT, HUWE1, HYI, HYOU1, IARS1, IARS2, IBA57, ICMT, IDH2, IDH3A, IDH3B, IFT56, IGF2BP1, IGF2BP2, IGF2BP3, IGLL5, ILF2, ILF3, ILK, IMMT, IMPDH2, INF2, INTS11, IPO11, IPO13, IPO4, IPO5, IPO7, IPO8, IPO9, IQGAP2, IRAK1, IRS4, ISOC1, IST1, ISYNA1, ITM2C, ITSN1, IVD, JMJD4, KATNAL2, KDELR2, KHDRBS1, KHSRP, KIF23, KLHDC8B, KLHL26, KPNA2, KPNA5, KPNB1, KRR1, KRTCAP2, KTI12, KTN1, L2HGDH, LAMP2, LARP1, LARP1B, LARP4, LARP4B, LARP7, LARS1, LAS1L, LBR, LCLAT1, LDHA, LDHB, LENG9, LMAN1, LPCAT1, LPCAT3, LRPPRC, LRRC28, LRRC47, LRRC59, LRWD1, LSM12, LTN1, LUC7L2, LUC7L3, LYAR, MAGED1, MAGED2, MAGOHB, MAIP1, MAP7D1, MAPK14, MAPK3, MAPRE2, MARCHF5, MARCKS, MARS1, MATR3, MBNL1, MBOAT7, MCAT, MCM3, MCM4, MCM5, MCM7, MCRIP1, MCU, MDN1, MED21, MED23, MED6, METTL1, MEX3A, MGST3, MICOS13, MLEC, MLF2, MLLT11, MLST8, MMS19, MND1, MOCOS, MON2, MOV10, MPG, MPST, MRM2, MRPL10, MRPL13, MRPL14, MRPL16, MRPL21, MRPL22, MRPL23, MRPL28, MRPL37, MRPL39, MRPL4, MRPL40, MRPL41, MRPL46, MRPL47, MRPL49, MRPL53, MRPL55, MRPL9, MRPS10, MRPS16, MRPS17, MRPS18B, MRPS2, MRPS22, MRPS23, MRPS25, MRPS26, MRPS27, MRPS28, MRPS30, MRPS31, MRPS34, MRPS35, MRPS7, MRPS9, MSH2, MSH6, MSI1, MSI2, MSMO1, MSTO1, MT-ATP6, MT-ATP8, MT-CO2, MT-CO3, MT-ND4, MT-ND5, MT-ND6, MTCH2, MTFP1, MTG1, MTHFD1, MTHFD2, MTOR, MTREX, MYBBP1A, MYH10, MYH14, MYH9, MYL12A, MYL6, MYO1B, MYO1C, MYO1D, MYO6, NAA20, NACA, NAGK, NAMPT, NAP1L1, NAP1L4, NAT10, NAV2, NCAPD2, NCAPD3, NCAPG, NCAPH, NCDN, NCLN, NDC1, NDUFA10, NDUFA11, NDUFA13, NDUFA5, NDUFAF3, NDUFAF4, NDUFB1, NDUFB10, NDUFB3, NDUFB4, NDUFB5, NDUFB6, NDUFB7, NDUFB9, NDUFC2, NDUFS1, NDUFS2, NDUFS3, NDUFS7, NDUFS8, NDUFV1, NDUFV2, NHP2, NIFK, NIP7, NME2, NME6, NMT1, NOC2L, NOL11, NOL6, NOL9, NOM1, NOMO1, NONO, NOP14, NOP16, NOP2, NOP56, NOP58, NOP9, NOVA2, NPEPPS, NPLOC4, NPM1, NR2F2, NR2F6, NSA2, NSUN2, NSUN3, NSUN5, NTPCR, NUBP2, NUCLEOLIN, NUDT1, NUDT16, NUDT16L1, NUDT21, NUDT8, NUFIP2, NUMA1, NUP107, NUP133, NUP155, NUP160, NUP188, NUP205, NUP210, NUP37, NUP85, NUP93, NUSAP1, NUTF2, OAT, OGT, OLA1, ORC5, ORMDL1, OSTC, OTUD4, OTX1, P4HA1, P4HB, PABPC1, PABPC4, PABPN1, PAICS, PAIP2, PAM16, PAQR4, PARP1, PCBP1, PCBP2, PCID2, PCMT1, PCNA, PDCD11, PDCD2, PDCD6, PDF, PDHA1, PDHB, PDIA6, PDK3, PDS5A, PDXK, PELO, PELP1, PET100, PFN2, PGAM5, PGRMC1, PHB1, PHB2, PHF10, PHF6, PHGDH, PIGK, PIGS, PIGT, PIGU, PIM1, PIP, PITPNB, PKM, PKP2, PLEKHB1, PLEKHB2, PLEKHH3, PLOD1, PLOD2, PLRG1, PMVK, PNN, PNP, POLD2, POLD3, POLE2, POLR2E, POLR2G, POP7, PPHLN1, PPIA, PPIL1, PPIL3, PPM1G, PPP1CA, PPP1CB, PPP1CC, PPP2CA, PPP2R1A, PPP2R2A, PPP4C, PPT1, PRAF2, PRAM1, PRDM15, PRDX1, PRDX2, PRDX3, PREB, PRKCB, PRKDC, PRKRA, PRMT5, PRP4K, PRPF19, PRPF31, PRPF40A, PRPF8, PRPS1, PRPSAP1, PRRC2A, PRRC2C, PRSS3, PRXL2C, PSMA2, PSMA4, PSMA5, PSMB1, PSMB2, PSMB3, PSMB4, PSMB5, PSMC1, PSMC2, PSMC3, PSMC4, PSMC5, PSMC6, PSMD1, PSMD10, PSMD11, PSMD14, PSMD2, PSMD3, PSMD4, PSMD6, PSMD8, PSMG1, PTBP1, PTBP3, PTCD3, PTDSS1, PTPA, PTPMT1, PTPN9, PUF60, PUM1, PUM2, PUM3, PURA, PUS1, PUSL1, PWP1, PYCR2, PYGL, QARS1, QKI, QPRT, R3HDM1, R3HDM2, RAB13, RAB18, RAB1B, RAB34, RAB3B, RAB5C, RAB6A, RAB9A, RABEP1, RAC1, RACK1, RAD1, RAD50, RAD51D, RALY, RAMAC, RAMACL, RAN, RANBP1, RANBP2, RAP1B, RAP2B, RARS1, RARS2, RBBP7, RBFOX2, RBM14, RBM25, RBM3, RBM38, RBM39, RBM4, RBM47, RBM8A, RBMS1, RBMS2, RBMS3, RBMX, RBPMS, RBPMS2, RBX1, RCC2, RCCD1, RCN2, RDH11, RER1, RETREG3, RFC1, RFC2, RFC3, RFC4, RFC5, RFNG, RGPD3, RHBDD2, RHEB, RHOBTB3, RIMKLA, RINT1, RNF126, RNF5, RNMT, RO60, RPF2, RPL10, RPL10A, RPL11, RPL12, RPL13, RPL13A, RPL14, RPL15, RPL17, RPL18, RPL18A, RPL19, RPL21, RPL22, RPL23, RPL23A, RPL24, RPL26, RPL27, RPL27A, RPL28, RPL29, RPL3, RPL30, RPL31, RPL32, RPL34, RPL35, RPL35A, RPL36, RPL36AL, RPL37A, RPL38, RPL4, RPL5, RPL6, RPL7, RPL7A, RPL8, RPL9, RPLP0, RPLP1, RPLP2, RPN1, RPN2, RPP30, RPS10, RPS11, RPS12, RPS13, RPS14, RPS15, RPS15A, RPS16, RPS17, RPS18, RPS19, RPS2, RPS20, RPS23, RPS24, RPS25, RPS26, RPS27, RPS27A, RPS27L, RPS28, RPS3, RPS3A, RPS4X, RPS5, RPS6, RPS7, RPS8, RPS9, RPSA, RPUSD3, RRBP1, RRM1, RRS1, RSL1D1, RSL24D1, RSU1, RTCB, RTL8B, RTN1, RTN3, RTRAF, RUSC1, RUVBL1, RUVBL2, RYR3, SAAL1, SAC3D1, SACM1L, SAFB, SAMHD1, SAMM50, SAP18, SAR1A, SARS1, SCAF8, SCAMP3, SCD, SCRIB, SCRN1, SDHA, SDHB, SDHC, SDR39U1, SEC11A, SEC13, SEC16A, SEC22B, SEC23A, SEC61A1, SEC61B, SEC63, SECISBP2L, SEPTIN2, SEPTIN4, SERBP1, SERPINH1, SET, SF1, SF3B1, SF3B2, SF3B3, SF3B5, SF3B6, SFPQ, SFXN1, SHMT1, SHROOM2, SIRT3, SKIC2, SKIC8, SKP1, SKP2, SLC16A1, SLC1A5, SLC25A10, SLC25A11, SLC25A13, SLC25A21, SLC25A22, SLC25A29, SLC25A3, SLC25A4, SLC25A5, SLC25A6, SLC30A7, SLC35B1, SLC35F2, SLC38A1, SLC38A2, SLC39A14, SLC39A7, SLC3A2, SLC5A6, SLC75A1, SLC7A1, SLC7A5, SLFN11, SMAP2, SMARCA5, SMARCC2, SMARCE1, SMC1A, SMC2, SMC3, SMC4, SMCR8, SMDT1, SMG9, SMIM11, SMN1, SMNDC1, SMPD4, SNAP47, SND1, SNRNP200, SNRNP40, SNRNP70, SNRPA1, SNRPB2, SNRPC, SNRPD1, SNRPD2, SNRPD3, SNRPE, SNRPF, SNRPG, SNRPN, SNU13, SNW1, SNX2, SOAT1, SON, SPATA7, SPCS1, SPCS2, SPCS3, SPECC1, SPNS1, SPTLC1, SPTLC2, SQSTM1, SRM, SRP14, SRP19, SRP68, SRP72, SRP9, SRPK1, SRPRB, SRR, SRRM1, SRRM2, SRSF1, SRSF10, SRSF11, SRSF2, SRSF3, SRSF4, SRSF5, SRSF6, SRSF7, SRSF9, SSB, SSBP1, SSR1, SSR3, SSR4, SSRP1, STAG2, STAU1, STAU2, STK25, STOM, STOML2, STRADA, STRAP, STRBP, STT3A, STT3B, SUPT16H, SURF4, SYNCRIP, SYNGR2, TAF15, TAF2, TAF6, TAP1, TARDBP, TARS1, TARS2, TBC1D15, TBC1D24, TBC1D32, TCOF1, TCP1, TECR, TEDC1, TELO2, TEX264, TGFB1, THOC2, THOC6, THRAP3, TIAL1, TIMELESS, TIMM17A, TIMM23B, TIMM50, TK1, TM9SF3, TM9SF4, TMA16, TMED10, TMED2, TMED9, TMEM11, TMEM126B, TMEM14C, TMEM161A, TMEM33, TMEM43, TMEM70, TMOD3, TMPO, TMUB1, TMX1, TMX2, TNPO1, TNPO3, TOMM22, TOMM40, TOMM5, TOMM6, TOR1AIP2, TPM1, TPM3, TPP1, TRA2A, TRA2B, TRAM1, TRAP1, TRAPPC1, TRAPPC14, TRAPPC4, TRIM32, TRIP12, TRIP13, TRMT10C, TRMT112, TRMT61A, TRMU, TRUB1, TSEN34, TSFM, TSG101, TSLIG3A, TSLIG3B, TSPO, TTC27, TTF2, TTLL12, TUBA1A, TUBA1B, TUBA1C, TUBAL3, TUBB, TUBB2A, TUBB2B, TUBB4A, TUBB4B, TUBB6, TUBB8, TUBG1, TUBGCP2, TUBGCP3, TUFM, TXN, TYMS, U2AF1, U2AF2, UBAC2, UBAP2L, UBE2G2, UBE2T, UBE3C, UBR4, UBXN1, UCHL5, UCK2, UGDH, UMPS, UNC45A, UNG, UPF1, UQCC3, UQCC5, UQCR10, UQCRC2, UQCRFS1, UQCRQ, URB1, UROD, USP9X, UTP14A, UTP4, UTS2, VAPA, VAPB, VARS1, VCP, VDAC1, VDAC2, VDAC3, VHL, VIM, VKORC1L1, VMA21, VMP1, VPS25, VPS51, VWA1, WDR18, WDR33, WDR36, WDR41, WDR5, WDR54, WDR6, WDR75, WDR77, WFS1, WHR1, WRAP73, WRNIP1, XIRP2, XPO1, XPO5, XPO6, XPO7, XPOT, XRCC3, XRCC5, XRCC6, XRN2, YBX1, YBX3, YDJC, YIF1A, YIF1B, YIPF2, YME1L1, YTHDF1, YTHDF2, YWHAB, YWHAE, YWHAG, YWHAH, YWHAQ, ZBED11, ZC3HAV1, ZCCHC3, ZFR, ZMYM2, ZMYM4, ZNF207, ZNF268, ZNF326, ZNF468, ZNF678, ZNG1E, ZSWIM7, ZW10
